Gene lists read by software from the paper's tables and supplementary files (Rummagene). Names were converted to human gene symbols, whatever the organism studied; row order is not kept.

Genes (10): CLIC6, PTHLH, PSAT1, MYB, ADGRD1, NTRK2, SLC2A5, CCNB1, PLA2G10, IL2
Column: PG-00064-2009.nxml--Gene_Symbol
Caption: array analysis. Expression data for these genes were compared between the two EB groups (**Table 7**)  Comparison of some genes analyzed by both qPCR and Affymetix arraysMMP1MMP3IL8IL1RAHSGIL1BS100A8MMP9IL8RBMMP13IGFBP1CXCL5AKR1C4PTGS2IGF1DEFB1PDK4LAPTBXAS1DEFB7DEFB5IGFBP6Housekeeping genesRPL19GAPDH18S rRNA

Genes (21): AHSG, MMP3, CXCL5, IGF1, S100A8, IGFBP6, IL1R1, CXCR2, AKR1C4, TBXAS1, PTGS2, MMP13, DEFB1, CXCL8, GAPDH, IGFBP1, IL1B, MMP1, PDK4, RPL19, MMP9
Column: PG-00064-2009.nxml--Gene

Paper: PMC2747344
